Paper: PMC8334379
Source: Rummagene, which extracts columns of genes from supplementary tables. Genes are given as human symbols even where the study used another organism, and not in the table's order.

Column: main.nxml--Gene_name
Caption: and its product sizes were 140–220 bp. The gene specific primers were listed in **Table 1**  List of qRT-PCR primers for differentiation markersRUNX2ReverseCOL1A1SOX9COL2A1PPAR-γadiponectinGAPDH
Genes (6): RUNX2, SOX9, GAPDH, ADIPOQ, COL2A1, COL1A1
